Gene lists read by software from the paper's tables and supplementary files (Rummagene). Names were converted to human gene symbols, whatever the organism studied; row order is not kept.

Genes (9): CDC20, CDK1, KIF11, KIF23, MAD2L1, NUSAP1, PLK1, PRC1, TPX2
Column: 1757-2215-7-53.nxml--Interaction_s
Caption: [22] to obtain confidence values for their interactions, which were then fed into Cytoscape **3**  Confidence values for KIFC1 and respective interactionsKIF23PRC1MAD2L1PLK1CDK1TPX2CDC20NUSAP1KIF11

Paper: PMC4098650
